Gene lists read by software from the paper's tables and supplementary files (Rummagene). Names were converted to human gene symbols, whatever the organism studied; row order is not kept.

Genes (20): ATF2, CD40, CD40LG, EGFR, HSPD1, IGFBP1, JUN, MAPK8, RPS6KA5, SMAD1, SMAD2, SMAD4, SMAD5, SRC, STAT1, STAT2, TBK1, TCEAL1, XIAP, ZAP70
Column: main.nxml-Table_1-Protein

Genes (22): ATF2, BCAR1, BIRC7, CCND1, CD40, CD40LG, CDK2, CDK3, CDKN1A, CDKN1B, FAS, FASLG, FOS, GSK3A, HSPB1, HSPD1, HSPE1, IGF1, IGFBP2, JUN, RELA, TNFRSF10D
Column: main.nxml-Table_4-Targets

Genes (21): IGFBP1, IRF3, MAP3K7, MAPK8, MAPK9, RPS6KA5, SMAD1, SMAD4, SMAD5, SRC, STAT1, STAT2, TAB1, TBK1, TNFRSF10B, TNFRSF10C, TNFRSF1B, TNFSF10, TP53, XIAP, ZAP70
Column: main.nxml-Table_4-Targets_1

Paper: PMC11497385
